Paper: PMC3117129
Source: Rummagene, which extracts columns of genes from supplementary tables. Genes are given as human symbols even where the study used another organism, and not in the table's order.

Column: mp2010119x5.xls-CRS_Amg-Unnamed_5
Caption: Click here for additional data file
Genes (96): ADCK1 AFP AHSP ALOX15 ANKRD37 ANTXR1 ARSA ASPN ASPNAT ATXN7L2 BPIFA1 CAMK2A CAPN9 CBLC CD93 CNPPD1 COL1A1 CPLX4 CTDP1 CYP2C18 CYP2F1 DEPP1 EFNA1 ERAL1 FAT4 FCGR3A FSHB GAPDH GJC2 GRK1 GSTM4 HBA1 HBB HPCA HR KCNJ14 KLF17 KLK6 KLK8 KLKB1 LSM11 LTB4R LYSMD2 LYZL4 MAP4K4 MARK4 MFAP3 MRPL9 NCF2 NID2 NME7 NVL OLFML3 OR13G1 OR1F1 OR2L13 OR4C15 OR4F21 OR4K14 OR8G1 OR9G1 P2RX4 PARVB PER2 PHC2 PLA2G2A PLAT PLXNA4 POLE3 POU3F1 PPP2CB PRDM4 PRG3 QRFPR RAET1E RASL10B RBM33 RHOG RPL19 RPS16 RRP1B SERPINA12 SLC16A1 SLC67A1 SS18 STAG3 STC1 STK32B SUMO1 TMED6 TMEM177 TRAPPC11 TRMT2B WDR91 WDR93 WDTC1

Column: mp2010119x3.xls-WMI-WLI_Amg-Unnamed_5
Caption: Click here for additional data file
Genes (477): ACER2 ACVR1C ADARB1 ADCYAP1 ADIPOR2 ADRB1 AFF4 AGGF1 AKAP10 AKAP3 AKAP8L AKAP9 ALS2 AMER2 AMOTL1 ANAPC4 ANKIB1 ANKRD60 ANKS1B ANPEP APBB1IP APBB2 APTX ARAF ARF4 ARFGEF1 ARGLU1 ARHGAP32 ARHGAP5 ARL2BP ARPP21 ARSB ATP6V0A2 ATXN2 ATXN7 B3GNT2 BACH1 BCR BFAR BIN1 BMP3 BORCS7 BRD4 C1QL3 C2CD2L C3orf70 C6orf120 C9orf72 C9orf78 CABP1 CACNA1E CACNA2D1 CACNB4 CAMK4 CAMSAP2 CAPN10 CAST CATSPER2 CBL CCDC107 CCDC127 CCDC158 CCDC32 CCDC62 CCNY CCR5 CD44 CD48 CDH1 CDK11B CDK14 CDK6 CDKN1B CDYL2 CEACAM1 CEP120 CEP72 CES3 CFAP69 CFH CHD1 CHD6 CHMP1B CHST12 CHUK CISD2 CLASP2 CLMP COG4 COL12A1 COL27A1 COL4A1 COPB2 COPG1 COX17 COX18 CPQ CPXM2 CREBL2 CSDE1 CSNK2A2 CSPP1 CTDSPL CTTNBP2NL CWF19L2 CYBRD1 DAG1 DCAF6 DDX18 DDX59 DDX6 DELE1 DEPTOR DHDDS DHRS1 DHRS13 DIAPH1 DLST DMAC2L DMWD DNAJB6 DNAJC11 DNM3 DNMT3A DPF1 DRAXIN DUSP19 DUSP2 DUSP6 DZIP3 EBF1 ECPAS EEIG2 EHMT1 EIF3A EIF3D EIF4E3 ELAVL1 ELMO1 ELP6 ERC2 ERCC4 ERCC5 ERCC6L2 ERMP1 ERO1A ESCO1 ETFDH EWSR1 F8 FAM162A FAM193A FAM53B FARSB FBXL7 FBXO15 FBXO8 FCHO1 FHIP2A FLNB FRMD5 FRYL FRZB FUT9 GAL GAL3ST4 GALNT11 GALNT16 GDF10 GIGYF1 GLB1 GLCCI1 GLRA2 GMPS GNA11 GPAT4 GPATCH11 GPR176 GPR61 GRIA2 GRIA4 GSE1 GTPBP1 GTPBP2 GUCY1A2 HCRTR2 HDDC2 HECTD1 HERC1 HIVEP3 HOMER1 HOOK3 HYCC2 IL2RG INA INPP5K INTS10 INTS6 INTS7 IRF9 ITGB3BP ITGBL1 ITSN2 IWS1 KALRN KAZN KCND2 KCNH1 KCNIP3 KCNJ14 KCNJ8 KIF21A KIF3A KIRREL3 KLF13 KLHDC8B KLHL29 KLHL32 KLHL42 KMT2E KTI12 LAMTOR3 LARP1B LHFPL2 LPAR3 LRP11 LRP6 LRRC7 LRRTM3 LUC7L2 LUM LYVE1 MAEA MAGI1 MAN2A2 MAPK1 MBTD1 MDGA2 MED13 MEF2A MGA MIB1 MINAR2 MLLT3 MON1B MRPL18 MRPL9 MSI2 MSL2 MTMR14 MX1 MX2 MYO5A NAA11 NAV1 NCAPH2 NEDD4 NETO2 NFE2L1 NFX1 NHLRC3 NLK NMNAT2 NOL7 NPAS2 NPHP1 NR2C2 NRXN3 NSD3 NUMA1 OCIAD1 OPA3 OPHN1 PARP8 PATJ PATL1 PBRM1 PCDH20 PCDHA4 PCF11 PCNX3 PDE10A PDE7B PDP2 PGRMC1 PHB2 PHIP PHKA1 PHKG1 PIGS PIP4K2A PLEKHH2 PLIN2 PLK3 PLS1 PNMA8B POC5 POLR2A PPARGC1A PPARGC1B PPCDC PPP3CA PPP4C PPTC7 PRDM1 PRKCE PROSER3 PRR16 PSMA7 PTDSS2 PTGER2 PTK2B PTPN1 PUM1 PURA PXDN QPCTL RAB27B RAB40C RAB6A RABL6 RAC1 RAMAC RAPH1 RASSF1 RBAK RBFOX1 RBFOX3 RBM26 RBSN RCAN2 REEP6 RET RFLNA RFX7 RGS7 RGS7BP RIF1 RIPK1 RLIM RNF114 RNF125 RNF150 RNF181 RO60 RORA RP9 RPAP3 RPE RPRD1A RPS6KA3 RPUSD4 RSPRY1 RSU1 RTF2 RTP4 SAP18 SBF1 SDC2 SEMA4G SEPHS2 SEPTIN1 SERPINA1 SERPINH1 SERTAD2 SEZ6L SGIP1 SH3KBP1 SHKBP1 SIAH1 SIRAL2 SLC25A23 SLC25A51 SLC2A1 SLC30A1 SLC38A1 SLC43A2 SLC47A1 SLC5A3 SLC6A6 SLC6A9 SLC7A3 SLC7A7 SLCO1A2 SLIT3 SMAP2 SNRPD1 SNX12 SNX17 SNX9 SORT1 SOX11 SOX4 SOX6 SPECC1 SPIN2B SPNS2 SPRED2 SPTBN1 SRFBP1 SRP68 STARD13 STARD7 STK39 STOX2 STRBP SULF1 SWI5 SYNE1 TAGLN2 TBC1D15 TBL1X TEKT3 TENT5A TGFB2 THG1L TIFA TIMM44 TLR7 TMED5 TMEM14C TMEM161B TMEM222 TMEM63C TMEM64 TMF1 TMOD2 TMUB2 TNR TNRC6A TNRC6B TNRC6C TOGARAM1 TOP1 TOPBP1 TOR1AIP2 TPM1 TRAF6 TRIM44 TRPS1 TSGA13 TSLIG3C TTC39B TTC5 TULP4 TXLNB TXNDC12 TXNDC17 UBE2D2 URI1 USP2 USP32 USP42 USP7 UTP6 VAMP7 VAPA VIL1 VPS11 WDFY1 WDR33 WDR36 WDR5 XPNPEP3 YIPF1 YWHAB ZBTB7C ZC3H11A ZDHHC20 ZEB2 ZFP91 ZMAT2 ZNF318 ZNF541 ZNF629 ZNF639 ZNRF1

Column: mp2010119x4.xls-WMI-WLI_Hpc-Unnamed_5
Caption: Click here for additional data file
Genes (338): AARS2 ABCD1 ACBD4 ACE ACVR1C AFDN AFF3 AFTPH AGTPBP1 AKR1C1 AKT2 ALPK1 ANKS1A AP1G1 APLF AQP1 ARF1 ARHGAP10 ARHGEF28 ARK2C ARRDC1 ARSB ASB18 ASCL1 ASPG ATP11C ATP8B1 AURKC BAZ1B BCAT1 BICRAL BMPER BRD10 BRD4 C15orf40 C1QL3 C1QTNF3 CALML4 CAMKMT CAPG CCDC34 CCDC62 CCDC71 CCDC80 CCDC86 CCDC88B CCT5 CDC26 CDH1 CDK5R2 CDR2 CELF4 CELF6 CENPI CEP250 CEP78 CFAP107 CHAF1B CHI3L1 CHST15 CHST2 CIART CLCA4 CLDN15 CLIC6 CNTLN COCH COL15A1 COL1A1 COL6A6 COMTD1 COPS7B CRABP2 CREB1 CRLF2 CRTAC1 CTDP1 CTDSPL CTPS2 CTR9 CUEDC1 CXCL3 CYB5A CYP3A5 CYP4V2 DAB2 DAPK2 DCAF13 DDX59 DENND4B DENND6A DHDDS DMKN DNAH2 DOCK3 DOP1B DPF1 DTNB DTYMK EGF EHD4 EMC1 EMC2 EPHB3 ERAP1 ERCC4 EVA1B F5 FADD FAM171A1 FAM234B FAM91A1 FGD2 FGD4 FGG FMOD FOXE3 FOXP1 FUT9 FXYD3 FYTTD1 GANAB GAS2L1 GBA1 GCKR GDF3 GFER GFI1B GGT5 GINM1 GKN2 GNRHR GPR15LG GRB2 H2BC9 HECW2 HEMGN HM13 HMGN2 IFI44 IFIT2 IFTAP IGFBPL1 ILF3 IMMT INMT IRS2 ISLR ITGA6 ITGAE ITGB6 ITGB8 JAM2 KCNAB2 KCNE2 KCNG1 KCNIP1 KCTD2 KDM5B KIAA1958 KIF26B KIF4A KLHL21 KMT5B KRCC1 KRT8 LMO7 LRRC26 LSM4 LTK LYRM7 LYZ MAML2 MANF MAU2 MCMBP MDK MED16 MEIS2 MFAP3L MFHAS1 MFRP MFSD11 MGP MMP14 MOV10 MTREX MX2 NCAPG2 NEDD4 NGLY1 NMNAT2 NOS1AP NSD3 NTAQ1 NUDCD1 NUP210 NUP98 NUSAP1 NXPE2 OPHN1 OPRM1 OSBPL9 OSCP1 OTX2 P2RY14 PABPN1 PAK1 PARP12 PARP9 PARVG PATJ PBX1 PCOLCE PDE7B PDGFRB PDPR PGRMC1 PHACTR2 PIGH PLA2G5 PLXNA2 POLR1C PPM1B PPP1R12B PRKG1 PRLR PSRC1 PTGS2 PUM1 QNG1 RAPGEF6 RASSF1 RBM47 RERG RET RGCC RGL1 RGS3 RIMBP2 RMDN2 RPS13 RRP1 SACK1H SBF2 SCLY SDF2 SDS SENP2 SERINC2 SERPINC1 SGSM2 SHKBP1 SIM2 SLC10A2 SLC20A2 SLC24A3 SLC25A24 SLC25A32 SLC31A1 SLC35F1 SLC4A5 SLC6A13 SLC6A20 SLCO1A2 SMAD4 SMARCD3 SMG5 SMO SNAP91 SNED1 SOD3 SOSTDC1 SPG11 SPRED1 SREBF2 SRF SSRP1 SSTR4 SSU72 STC1 STK10 STRBP STT3B SYAP1 SYNM SYS1 SYT15 TADA2A TAF5 TBCB TCAIM TCN2 TDO2 TEF TENT5C TFPI TGM4 THRA TLN2 TMCC1 TMED5 TMEM212 TMIE TMOD3 TNFRSF1B TOR2A TP53RK TRERF1 TRMT6 TSTD2 TTR UBE2R2 USP40 VCPIP1 VEPH1 WDR54 WHR1 WNK2 XK XPO6 XRN1 ZDHHC5 ZFP90 ZMYM2 ZMYND8 ZNF148 ZNF20 ZNF22 ZNF281 ZNF416 ZNF446 ZNF646 ZNF652 ZNF708 ZNF717 ZNF764 ZNF821

Column: mp2010119x6.xls-CRS_Hpc-Unnamed_5
Caption: Click here for additional data file
Genes (112): ABCA12 ABCC12 ADCY8 ADGRL4 ADIPOR1 ADRB1 ALOX15 ANG ARHGAP25 ASAP1 BCO2 BICRAL BOC BTD C18orf21 CAMK2A CCL5 CD93 CHI3L1 CHIT1 CIMIP2C CLU COL1A1 COL1A2 CORO6 CST6 CYP11B1 CYP11B2 DBX2 DCAF10 DCAF12L1 DNAJB11 DYNLT5 EGFL7 EPB41L2 EPCAM EPN3 FAM117A FAM78A FTL GABRB1 GAPDH GLB1 GLRX GPR83 HBA1 HBB IFI35 IGF2 IGFBP2 IMMP2L IRF6 ITLN1 KCNJ11 KLHL2 LAMP5 LKAAEAR1 LOX LSM11 LSR LYL1 LYZL4 MAP9 MCM3 MMP14 MTHFD2 MYO9B NOTUM NPY ODAD4 OLFM3 OR2AG1 OR2T33 OR4C45 P2RX4 PCDHB15 PEX11G PHLDA2 PLA2G2A PLAT PLXND1 PPIL6 PRG3 PRSS22 RAPSN S100A9 SARS2 SATB2 SERPINB6 SH3RF3 SH3TC2 SHANK2 SHF SLC15A1 SLC16A1 SMUG1 SPIN2B STMN1 SWSAP1 SZRD1 TBX6 TCF7L1 TDG TEC TECTA TIE1 TIPE3 TNFAIP8 TOPAZ1 TP53 VWA1 ZEB1
